Paper: PMC9049976
Source: Rummagene, which extracts columns of genes from supplementary tables. Genes are given as human symbols even where the study used another organism, and not in the table's order.

Column: elife-75374-supp1.xlsx-S1_Genetic_Instruments-Table_1_Genetic_instruments_for_epigenetic_age_acceleration
Caption: SNPs for HannumAge, 24 for Intrinsic HorvathAge, 11 for PhenoAge and 4 for GrimAge (**Supplementary file 1**)  Supplementary Tables 1-17.Table s1. Genetic instruments for epigenetic age acceleration. Table s2. Power calculations. Table s3. MR for genetically predicted epigenetic age acceleration and cancer (international consortia). Table s4. MR for genetically predicted epigenetic age acceleration and cancer (UK Biobank). Table s5. MR for genetically predicted epigenetic age acceleration and cancer (FinnGen). Table s6. Fixed effect meta-analysis of MR for genetically predicted epigenetic age acceleration and cancer (Consortia, UK Biobank and FinnGen). Table s7. Mendelian randomization analyses for the genetically predicted effects of epigenetic clock acceleration on negative control outcomes. Table s8. Mendelian randomization analyses for the genetically predicted effects of epigenetic clock acceleration on potential confounders of the association between epigenetic age acceleration and cancer. Table s9. Single SNP analyses for the genetically predicted effects of epigenetic clock acceleration on multiple cancers. Table s10. Cochran’s Q and MR-Egger Intercept for the genetically predicted effects of epigenetic age acceleration on multiple cancers. Table s11. MR for genetically predicted epigenetic age acceleration and cancer subtypes (international consortia). Table s12. MR for genetically predicted epigenetic age acceleration and parental history of cancer (UK Biobank). Table s13. LD Score regression results for genetically predicted epigenetic age acceleration and cancer. Table s14. Bidirectional MR of epigenetic age acceleration and telomere length. Table s15. Steiger filtering for Bidirectional MR of epigenetic age acceleration and telomere length. Table s16. Bidirectional MR of epigenetic age acceleration and telomere length after Steiger filtering. Table s17. Preexisting evidence on epigenetic age acceleration and cancer
Genes (31): NHLRC1, ARHGAP22, NFKB1, MSI2, KLF14, TMEM121B, PURB, P2RX3, PSMD3, MECOM, ASPA, PBX1, PPP1R17, TPMT, RPN1, SELP, SMARCC1, ZNF25, ZFHX3, AKIRIN1, ZFP57, KPNA4, ENO1, OPALIN, DIP2C, UBASH3B, RIPPLY3, TERT, POU5F1, ATP8B4, EDARADD
